Paper: PMC7503775
Gene lists read by software from the paper's tables and supplementary files (Rummagene). Names were converted to human gene symbols, whatever the organism studied; row order is not kept.

Column: ijms-21-06032.nxml--Trait_Symbol
Caption: exception of 1000-grain weight (F5), were affected by at least one of the treatments (**Table 2**)  Phenotypic traits of barley plants measured at maturity. Symbols D and VD indicate type of reaction of the trait to drought: D—mean drought effect; VD—variety-specific drought effect (ANOVA F-test, p < 0.01)IF1F2F3F4F5F6F7F8F9F10F11F12F13F14F15
Genes (10): ATP5PF, F10, F11, F12, F2, F3, F5, F7, F8, F9
